Paper: PMC13520558
Source: Rummagene, which extracts columns of genes from supplementary tables. Genes are given as human symbols even where the study used another organism, and not in the table's order.

Column: v1.xml-1-Unnamed_0
Genes (9): ATP5PF, F10, F11, F2, F3, F5, F7, F8, F9

Column: v1.xml-3-substrate
Genes (8): ATP5PF, F10, F11, F2, F5, F7, F8, F9
